Paper: PMC9962641
Source: Rummagene, which extracts columns of genes from supplementary tables. Genes are given as human symbols even where the study used another organism, and not in the table's order.

Column: medicina-59-00221.nxml--Gene
Caption: of EC, but is already used in the diagnosis of hereditary cancer syndromes [20,21,22]. **Table 1**  Next-generation sequencing gene panelEPCAMMLH1MSH2MSH6MUTYHNTHL1PMS2POLD1POLEPTEN
Genes (10): EPCAM, MLH1, MSH2, MSH6, MUTYH, NTHL1, PMS2, POLD1, POLE, PTEN
